Paper: PMC13214788
Source: Rummagene, which extracts columns of genes from supplementary tables. Genes are given as human symbols even where the study used another organism, and not in the table's order.

Column: v1.xml-Table_1-Genes
Genes (8): FH MAX NF1 RET SDHA SDHAF2 TMEM127 VHL
